Paper: PMC5795391
Source: Rummagene, which extracts columns of genes from supplementary tables. Genes are given as human symbols even where the study used another organism, and not in the table's order.

Column: zjw270.nxml--Name
Caption: 1D, we analyzed proteomic data of conditioned media from TU and TAM (see above). **Table I**  Proteins secreted by TU or TAM cultured for 5 h in protein-free me-dium. The table lists the most abundant proteins (LFQ intensity > median LFQ intensity of all proteins, and present in at least 50% of the samples). Note that TU and TAM values are not directly comparable because of the lack of normalizersNRG2NTF4OGNPROS1S100A2S100A4S100A6S100A8S100A9S100A10S100A11S100A13S100A16SEMA3CSEMA3DSEMA3ESEMA3GSEMA4BSEMA4CSEMA4DSEMA4FSEMA5ASEMA5BSEMA6ASEMA6BSEMA6CSEMA7ASLIT1SLIT2SLIT3SPARCSTC2TGFB2TGFB3THBS1THBS2THBS3THBS4TNFRSF11BTNFSF10TRHVEGFAVEGFCWNT2BWNT5AWNT6WNT7AWNT7BWNT10AWNT11
Genes (50): ANGPT1, BMP1, BMP3, CCL18, CCN2, CMTM1, CX3CL1, CXCL16, CXCL5, CXCL8, DLL1, DLL4, EFEMP1, EFNA1, EGF, FAM3C, FGF12, FGF2, FGF7, FST, FSTL1, GAS6, GDF1, GDF15, GDF9, GMFB, GMFG, GRN, HDGF, HGF, IGF1, IGF2, IGFALS, IGFBP2, IGFBP3, IGFBP4, IGFBP5, IGFBP6, IGFBP7, IL16, IL17D, IL18, IL1RN, INHBA, JAG1, JAG2, MDK, MIF, NRG1, RIPOR3

Column: zjw270.nxml--Name_1
Genes (50): NRG2, NTF4, OGN, PROS1, S100A10, S100A11, S100A13, S100A16, S100A2, S100A4, S100A6, S100A8, S100A9, SEMA3C, SEMA3D, SEMA3E, SEMA3G, SEMA4B, SEMA4C, SEMA4D, SEMA4F, SEMA5A, SEMA5B, SEMA6A, SEMA6B, SEMA6C, SEMA7A, SLIT1, SLIT2, SLIT3, SPARC, STC2, TGFB2, TGFB3, THBS1, THBS2, THBS3, THBS4, TNFRSF11B, TNFSF10, TRH, VEGFA, VEGFC, WNT10A, WNT11, WNT2B, WNT5A, WNT6, WNT7A, WNT7B
